Paper: PMC12381239
Gene lists read by software from the paper's tables and supplementary files (Rummagene). Names were converted to human gene symbols, whatever the organism studied; row order is not kept.

Column: 41413_2025_453_MOESM4_ESM.xlsx-Figure_4c-Figure_4c
Genes (6): MT-ATP6, MT-CO1, MT-ND1, RPL11, RPL27A, RPS4X
